Source: Rummagene, which extracts columns of genes from supplementary tables. Genes are given as human symbols even where the study used another organism, and not in the table's order.

Genes (45): ALCAM CDKN1B ANPEP BLM CHI3L2 COL22A1 CCNE2 C6orf15 AMBP ABCC12 CDCA8 ANXA8 C1orf21 CKS1B COL9A3 KIF2C ADRA2B ACO2 CBR3 CACNG4 ABCG1 HDHD5 ADGRB2 ADCY5 ALDH1A2 HID1 CGAS BMP5 CEACAM1 AZU1 CHD1L ALDH3B2 TYMS APOBEC3B CA1 CDC7 ADH1B ACRV1 ALDOC CMA1 ANG CDC42EP1 CHST2 CHL1 ANLN
Column: 12859_2015_680_MOESM3_ESM.docx-0-Gene_Symbol

Paper: PMC4539887
